Paper: PMC9204353
Source: Rummagene, which extracts columns of genes from supplementary tables. Genes are given as human symbols even where the study used another organism, and not in the table's order.

Column: Table_2.xls-Sheet1-CellMarker
Caption: considered significant. In addition, cell-type annotation was performed according to the known markers ( **Supplementary Table S2**)  Click here for additional data file
Genes (34): CD52, RNASE1, C1QB, CD3D, AIF1, CD8B, CD163, KLRK1, FOLR2, C1QA, CD247, LCK, FCGR3A, PTPRC, C1QC, CD3E, MS4A4A, MS4A6A, TYROBP, CD3G, FCER1G, HCK, NCOR2, F13A1, CD7, CD8A, HLA-DRB1, CD4, HLA-DRB5, CCL5, CD68, MRC1, HLA-DRA, IFNG

Column: Table_3.xlsx-Sheet1-Gene
Caption: and 60°C for 15 s. The primers used in this study are shown in **Supplementary Table S3**  Click here for additional data file
Genes (11): CXCL13, CD27, CCL21, IL16, LAT, CD4, CD70, FGFR1, CCR7, TNF, ICOS
